Source: Rummagene, which extracts columns of genes from supplementary tables. Genes are given as human symbols even where the study used another organism, and not in the table's order.

Genes (22): ALB CDH1 CDH2 FABP1 FGB FN1 FOXO1 HNF1A HNF4A MMP2 MMP3 MMP9 PDGFA PDGFB SMAD7 SNAI1 TGFB1 TGFBI TWIST1 VIM ZEB1 ZEB2
Column: 1471-2407-11-427-S1.DOC-0-Additional_file_1_TaqMan_pre-designed_gene_expression_assays_1
Caption: Quantitative RT-PCR (qRT-PCR) was performed in duplicate as previously described [**1**]  Additional file 1TaqMan® pre-designed gene expression assays  Click here for file

Paper: PMC3203860
